Paper: PMC3715437
Source: Rummagene, which extracts columns of genes from supplementary tables. Genes are given as human symbols even where the study used another organism, and not in the table's order.

Column: pcbi.1003144.pdf-3-Unnamed_0
Genes (21): ITSN1 SH3KBP1 SEC13 ARRB2 AP2M1 DNM1 DAB2 CLTA DAB1 DNM3 HGS EPS15 ARRB1 CLTC COPB2 AP2B1 DNM2 SH3GL2 AP2A1 SYNJ1 NUMB

Column: pcbi.1003144.pdf-4-Unnamed_0
Genes (18): CLTB SH3KBP1 BIN1 TMED2 AP1S2 AP1B1 DAB2 EPN3 GGA1 ARFGAP3 CLTA EPN1 SAR1A EPS15L1 DNM1 PICALM ARRB1 ARRB2

Column: pcbi.1003144.s004.xls-Munka1-Gene_Name
Caption: Structural disorder and disordered binding regions for the corresponding whole protein sequences were calculated (**Table S4**)  Tissue-specific exons (TSEs) in budding- and fission-associated human proteins have been collected from Wang et al. [65] . The resulting 44 coding exons are mapped onto Ensembl transcripts, and their various disorder parameters are given.(XLS)  Click here for additional data file
Genes (30): SEC31B AP1S2 ARFGAP3 TMED2 SH3GLB2 GGA1 DAB2 NECAP2 PICALM YIF1A SNAP91 SYNJ2 CLTC AP2M1 EPN1 SAR1A DNM1 COPZ1 EPS15L1 EPN3 CLTA ERGIC3 ARRB1 SEC31A CLTB BIN1 SH3KBP1 COPZ2 ARRB2 AP1B1
